Paper: PMC9870087
Gene lists read by software from the paper's tables and supplementary files (Rummagene). Names were converted to human gene symbols, whatever the organism studied; row order is not kept.

Column: jciinsight-8-153831-s114.xlsx-Sheet1-Unnamed_1
Caption: Supplemental table 4
Genes (7): IL22 CD4 CD69 IL4 IL10 IL17A IL22RA2

Column: jciinsight-8-153831-s112.xlsx-DE_marker-Unnamed_7
Caption: Supplemental table 2
Genes (414): DDIT4 BHLHE40 STK17B HSPA8 ORAI1 IPCEF1 TBC1D4 KLF3 BAG3 HLA-DRB1 DUSP1 IL2RA RSBN1 MDFIC NOSIP ADGRE5 EMP3 CRIP1 CFLAR GZMH MT-CYB MT-ND5 PTPN6 STT3B BIRC3 FXYD5 HSP90AA1 RASAL3 GSPT1 CCL5 PFN1 ZEB2 APOA1 SYNE2 HLA-DQA1 GABARAP NOP53 IRF2BP2 MIF GADD45A DDX3X JOSD1 DOCK10 URI1 HLA-DRA NSMCE3 IKZF1 RPS10 GLRX5 CAST ATP5F1D STK17A SYTL3 USF2 TRAF3IP3 MT-ND1 TMIGD2 TNFSF9 PNRC1 RPL17 CDV3 IL17A LDLRAD4 NBEAL1 MYL12B ZBTB16 MYBL1 GPR171 PLP2 RYBP TYROBP GRK2 S100A4 ODF2L NFKBIA SRSF5 SDF4 SLC7A5 SMIM3 MAP2K2 DUSP16 NCK2 RTN4 ARL4C ARF6 MT-ND4 TYMP AP3M2 CREM DAD1 TLE4 TMEM238 STIM2 FTL GPX4 NFKBIZ NICOL1 CST3 TSC22D3 ID2 MXD4 SOCS1 TXNIP HNRNPAB CD55 LSP1 CITED2 SNTB2 ITGA1 PER1 CD3G DNAJC1 SAMSN1 SRGN TGFB1 SLC2A3 RNF213 HNRNPM PPP1CA RNF19A RNF125 MALT1 METRNL PLEKHO1 PPP1CB EFHD2 LGALS1 ZFAND5 PGAP1 GNLY NEK7 FAM177A1 TMSB10 GNAI2 S100A6 RASGEF1B MZT2B IL23R CD81 AHNAK PPP4R3A CD27 TSPYL2 HLA-DPA1 ABHD17A CCL4 EML4 SLC4A7 SH3BGRL3 GABPB1 TSPO CD69 LDLR S100A8 STK4 GFOD1 SRSF9 HSPA1A GZMK SBDS PRR5 CD52 RGS1 CTSW HSPB1 SESN1 EPSTI1 ZFP36L2 MT-ND2 JAK1 PBX4 HLA-DPB1 CHD7 CEBPD STAT1 RCN2 ANKRD11 H1-10 IL2 PIM3 BCL2 IL7R CDKN1B LPIN2 CORO1B G3BP2 TLE1 MGAT4A SLA RAC1 NKG7 TLN1 RNF187 CXCR3 ISG20 MAF IL16 C16orf54 STAT4 PTEN WNK1 HLA-DQB1 ITGB1 LYZ IL10 TTC39C SRRM2 RCAN3 RUNX3 H4C3 NPDC1 AKAP13 FRMD4B NCOR2 IDI1 EPC1 MT-ATP6 FKBP5 ERN1 TCP1 FAM89B ETS1 FAM107B SIAH2 SUN2 DYNLT1 PFDN5 CELF2 IER5 ZBTB7A PARP8 KLF13 KDM6B BPTF LCK HSPH1 TNFAIP3 FMNL1 TRAPPC10 ITK CISH HSP90AB1 BTN3A2 FOSL2 S100A10 N4BP1 CNOT6L TIMP1 REL PTGER4 HSPA1B TUBA4A PSIP1 OXNAD1 C1orf162 CKLF BICDL1 PPP2R5C NAA38 JMY PRDM1 KLF6 DNAJB1 MT-CO2 SRM PIK3R1 CACYBP LTB XRCC6 IDS ATP1B3 HNRNPL NCF1 GPR34 NCOA1 NR4A1 MT2A EZR CD84 HSPD1 CMPK1 RORA BRD7 GNAS PFKFB3 KLF9 TMEM165 MAFF LRRFIP1 NFKB1 ACTB RIPK2 ARID4B CTSH TNFSF14 RESF1 TENT5C KHDRBS1 ZBTB38 LIMS1 FNBP1 IL32 AAK1 PDE4B MT-ND3 IL6ST AMD1 RPS2 EEF1G SLC35D2 VAMP8 SPON2 BTG3 ZFP36 CD74 S100A11 VPS37B TOB1 SLFN5 PIK3IP1 DDX24 PSAP CEMIP2 DUSP4 PDE4D TPT1 SSBP4 UBALD2 NAB1 PMAIP1 ERH GRK6 IQGAP2 CSNK1G2 MCL1 INSIG1 UBC IFI44L ARID5B RAB21 RBMS1 UBE2S CXCR4 SRSF7 DUSP2 ELF1 PTP4A2 KLF2 FOXO1 RPL36A YPEL3 FTH1 DYNLL1 ROMO1 ZNF90 MBD2 XCL1 CCDC88C TRPS1 C1orf56 RPS6KA3 ATF7IP GFPT2 RBM38 HSPA6 OSBPL8 AKNA BCL2L11 ANXA2 SC5D SOCS3 IFITM1 SFPQ DPP4 RNPEPL1 YBX1 HSPE1 UBB SYAP1 HEBP2 S100A9 FYN TNFRSF4 JUND ITGB2 ANKRD28 CMC1 HERPUD1 MT-CO1 GIMAP4 DUSP5 RGS2 COTL1 TLE5 IKZF3 PDCD2 CYTIP ODC1 SMCHD1 MT-CO3 TAF10 CCNH AREG MYH9 BTG1 SLC38A2 SPRY1 MT-ND6 CEBPB LMNA SMAP2 DOK2 WASF2 IFI6
